Paper: PMC5800842
Source: Rummagene, which extracts columns of genes from supplementary tables. Genes are given as human symbols even where the study used another organism, and not in the table's order.

Column: elife-33126.nxml--Gene
Caption: While LGR4 is the only RSPO receptor expressed in HAP1 cells (**Table 1**)  Relative gene expression level in HAP1 cells of selected genes discussed in this work.RPKM (Reads Per Kilobase of transcript per Million mapped reads) values from duplicate RNAseq datasets described previously (NCBI GEO accession number GSE75515, https://www.ncbi.nlm.nih.gov/geo/), obtained from two different passages of WT HAP1 cells (Dubey et al., 2016). Groups of paralogues or genes with redundant function are shaded in alternating colors to facilitate comparisonsReplicate 1LGR4LGR5LGR6ZNRF3RNF43GPC1GPC2GPC3GPC4GPC5GPC6SDC1SDC2SDC3SDC4
Genes (15): GPC1, GPC2, GPC3, GPC4, GPC5, GPC6, LGR4, LGR5, LGR6, RNF43, SDC1, SDC2, SDC3, SDC4, ZNRF3
